Paper: PMC10532050
Source: Rummagene, which extracts columns of genes from supplementary tables. Genes are given as human symbols even where the study used another organism, and not in the table's order.

Column: ijms-24-14221.nxml--Unnamed_0
Caption: between the levels of inflammatory markers and sickness behavior were explored in all participants (**Table 4**)  Within-Subjects correlations (Spearman’s r values) and Confidence Interval at 95% between inflammatory markers and CSDD and MMSE in all participants and in the infection group onlyCRPIL1IL4IL6IL10TNFα
Genes (5): IL1A, CRP, IL4, IL6, IL10
